Paper: PMC6186116
Source: Rummagene, which extracts columns of genes from supplementary tables. Genes are given as human symbols even where the study used another organism, and not in the table's order.

Column: 12864_2018_Article_5138.nxml--Study
Caption: the identified viruses, we mapped raw sequence reads on each virus reference genome (Figs. **3**)  List of assembled virus genomesC1C2C3C4C6AC7C5C8B5B12B13B8
Genes (8): NDUFA2 C3 C6 C5 C2 C7 C4A NDUFA5
